Paper: PMC4878077
Source: Rummagene, which extracts columns of genes from supplementary tables. Genes are given as human symbols even where the study used another organism, and not in the table's order.

Column: 12864_2016_Article_2739.nxml--Abbr
Caption: Jaks were differentially expressed namely Jak1, Jak2 and tyrosine kinase (Tyk2) (Fig. 3, Table **5**)  Repertoire of Jak kinuses signal transducer and activator of transcription, and negative regulatory genesRegJAK1JAK2TyK2STAT1STAT2STAT3STAT5STAT6SOCS3SOCS1PIAS2
Genes (9): STAT2 STAT6 JAK2 STAT1 SOCS1 PIAS2 JAK1 STAT3 SOCS3
